Paper: PMC12202753
Gene lists read by software from the paper's tables and supplementary files (Rummagene). Names were converted to human gene symbols, whatever the organism studied; row order is not kept.

Column: btaf304.nxml-Table_6-Gene_region_name
Genes (6): CD40, CHODL, DGKB, DNAH9, STAB2, UST
